Paper: PMC11366254
Gene lists read by software from the paper's tables and supplementary files (Rummagene). Names were converted to human gene symbols, whatever the organism studied; row order is not kept.

Column: dddt-18-3853.nxml-Table_2-Gene_Names; dddt-18-3853.nxml-Table_3-Target_Names
Genes (5): AKT1 ALB TNF TP53 VEGFA
